Paper: PMC8323236
Gene lists read by software from the paper's tables and supplementary files (Rummagene). Names were converted to human gene symbols, whatever the organism studied; row order is not kept.

Column: 12953_2021_Article_177.nxml--Symbol
Caption: DEPs involved in important pathways, we constructed a PPI network using STRING and Cytoscape **3**  Candidate proteins that affect the sperm quality of boars on plateausFN1EGFHSP90B1CFL1GPX4NDUFA6VDAC2CP
Genes (8): VDAC2, EGF, HSP90B1, NDUFA6, CFL1, GPX4, CP, FN1
